Paper: PMC8227926
Source: Rummagene, which extracts columns of genes from supplementary tables. Genes are given as human symbols even where the study used another organism, and not in the table's order.

Column: v1.xml-Table_2-Gene_symbol
Genes (20): ADAMTS4 ALPL ANPEP AQP9 CA12 CD52 CEMIP CLIC6 FADS1 FBP1 MMP9 PLAUR PTX3 SERPINE1 SLC16A3 SRGN ST14 STC1 THBS1 TIMP1

Column: v1.xml-Table_3-Gene_symbol
Genes (16): ACADL CCNG1 CEACAM19 DEPDC7 FCRLA GRIK2 IGLL5 JCHAIN KCNQ4 LRRC3B MAP1LC3B2 NUDT4B PCDH8 PDE4D PREPL SH2D1B
